Paper: PMC11232146
Source: Rummagene, which extracts columns of genes from supplementary tables. Genes are given as human symbols even where the study used another organism, and not in the table's order.

Column: 41021_2024_Article_310.nxml-Table_3-Substance
Genes (16): HRAS HMOX1 TP53 TNF ESR1 JUN BIRC5 CYP1B1 FOS IL6 TFRC CCND1 GSTP1 IL1B DNMT3A KRAS

Column: 41021_2024_Article_310.nxml-Table_4-Substance
Genes (13): CYP1B1 DNMT3A FOS IL1B TNF HRAS TFRC CCND1 JUN HMOX1 IL6 BIRC5 ESR1

Column: 41021_2024_Article_310.nxml-Table_5-Substance
Genes (10): JUN FOS DNMT3A CCND1 CYP1B1 HMOX1 IL6 TFRC TNF ESR1
